Paper: PMC11804602
Source: Rummagene, which extracts columns of genes from supplementary tables. Genes are given as human symbols even where the study used another organism, and not in the table's order.

Column: mmc1.pdf-4-Gene
Genes (42): CARMIL1, DIS3L2, TPP2, LINGO4, ABCC12, PLEKHH2, LMNB1, LGR5, GRAP2, XRRA1, ACVRL1, RAB11FIP3, PCNX1, ARHGAP12, PTBP1, SLC23A1, SLC7A11, NCOA7, SPICE1, LEKR1, SNX31, DSE, GALNT12, ARHGEF9, SLC47A1, TAF2, LRSAM1, PRR14L, NEDD4, LRRC49, SV2C, COL17A1, COL9A2, SRPK2, PPP1R12A, TICRR, BUB1, TTC7B, EPHA1, CEPT1, PKD2L2, ASB15

Column: mmc1.pdf-4-Gene_1
Genes (40): SPATA6L, MNT, S100Z, PLCB2, NOXRED1, ZNF280D, CALB1, PLCXD3, SAP130, CCDC197, SLC25A31, SCNN1D, GPATCH2, SRGAP3, CUEDC1, RANBP3L, GDPD1, CEP170B, KIAA0753, ZBTB17, DDX10, PROX1, TERF1, ABL1, PTPN22, CTBP1, SORCS2, ARHGAP18, SH3D19, SH3TC2, SESN1, TACC1, RNF130, SRRM3, KCNMB4, KANK3, WRN, RB1, RAB3GAP1, TRAM1

Column: mmc1.pdf-4-Gene_2
Genes (38): EXD3, TNFRSF13C, CFAP126, TSC1, ATP5MF, IRF1, POLE2, SLC29A3, ASCL4, COMMD10, TMEM196, DCLK2, PLPP1, WDR72, PARP8, NCS1, MEIS1, TSLIG3A, SHISAL1, HNF1B, TMCO4, PDE3B, CCDC167, SLC8B1, ADCY9, KRT23, TRNT1, RNASEH2C, FOXN2, SETDB1, TNFRSF18, SLCO4C1, SYCP2L, IFTAP, SLC35D3, RPRD1B, HIPK2, MCUR1

Column: mmc1.pdf-5-LOC102931559
Genes (37): IL2RA, STK11, SERINC2, HM13, TMEM63A, CXCR4, KIF24, NUDCD1, DOCK9, SPTBN5, KIAA1210, WIPF3, KIF16B, TRAF7, KMT2E, ERFE, CALD1, ENG, NFATC1, BSCL2, TPCN1, TMEM40, ZIC4, GPAT4, CLCN3, BRD9, MCM3, CWF19L1, VBP1, FNIP2, FYB1, MRTFB, OSR2, GAS7, CAPS2, PAK3, XYLB

Column: mmc1.pdf-5-CYS1
Genes (38): ZC3H6, BCL2L14, UBE2QL1, CHAC2, ELF2, LSM12, NPTN, POC5, ARHGEF3, LRRC71, MRPL1, LPXN, LRRN4CL, TPH2, MGST2, NOL8, UBL7, APPL2, HEPH, C7, KIF6, SCARA3, CCN3, HK2, CSTF2, SLC35F5, CEP89, RIN3, SMAD4, CNTRL, DIAPH2, CCDC191, PLK3, FSD2, MALT1, PPP1R26, HSD17B3, CCDC74B

Column: mmc1.pdf-5-COL9A3
Genes (39): CENPX, JPT1, NRF1, GCNT3, RAPGEF1, ANKRD1, RAD54B, ETV6, DGUOK, MICU3, CTTN, SYNGR3, PRIM1, VGLL2, SF3B2, OGFR, CNIH1, ZNF839, PABPC4, PARD3B, ZBTB24, TM4SF4, B3GAT1, FNDC1, GHRH, ZNF318, CBX4, TGIF2, RNPEPL1, ORC3, WSCD1, NEDD4L, GCNT2, SUDS3, LFNG, HNRNPK, UFSP2, SCAF8, PSME3IP1

Column: mmc1.pdf-6-Gene
Genes (45): CPSF4, SRGAP3, NEDD4, PROX1, DSE, EMG1, PLEKHH2, MFN1, RAB3GAP1, TPP2, KLHDC3, TTC7B, RASGRF1, WTIP, UBL7, CLCN3, LINGO4, PTBP1, ATCAY, BRD9, NFATC1, CARMIL1, HM13, SAP130, STK11, TAF2, MCM3, PCNX1, SLC7A11, PAK3, CTBP1, LGR5, ARHGEF9, RAB11FIP3, SV2C, FAM199X, GAD1, MRTFB, VBP1, LMNB1, ARHGAP12, TRAF7, OSR2, PLCXD3, ABL1

Column: mmc1.pdf-6-Gene_1
Genes (44): SLC61A1, APPL2, SMC5, KRT15, SERINC2, KIF16B, UBE2QL1, CUEDC1, CLUH, COL9A2, SLC4A11, MOB3C, PDE7B, RNF130, GSTO1, GAS7, SRPK2, GDPD1, CALB1, GLCE, DOCK9, ARHGEF3, CEPT1, THAP4, MNT, ACVRL1, SESN1, GRAP2, KMT2E, EPHA1, NUDCD1, SORCS2, LRRC49, RPRD1B, MALT1, MPPE1, BRINP1, LEKR1, MAEA, EFNA2, TSLIG3A, GPATCH2, ASB15, ADAMTSL1

Column: mmc1.pdf-7-NCOA7
Genes (9): GCNT3, HIPK2, BSCL2, GPAT4, LRSAM1, GALNT12, DIS3L2, PPP1R12A, SLC23A1

Column: mmc1.pdf-7-CCDC197
Genes (9): DUSP6, SLC25A31, KCNS1, SNX31, CENPX, SLC28A2, CEP89, TPH2, ZBTB17
